Paper: PMC10907621
Source: Rummagene, which extracts columns of genes from supplementary tables. Genes are given as human symbols even where the study used another organism, and not in the table's order.

Column: 44318_2024_31_MOESM19_ESM.pdf-6-Gene
Genes (10): ANAPC1, ANAPC4, CDC23, CDC27, CHAD, RTN3, TDG, TECTB, TTK, VSTM2L
